Paper: PMC13482810
Source: Rummagene, which extracts columns of genes from supplementary tables. Genes are given as human symbols even where the study used another organism, and not in the table's order.

Column: 41597_2026_7512_MOESM15_ESM.xlsx-TableS4_E3_ligase-Unnamed_2
Genes (618): ABTB1, ABTB2, AHR, AMBRA1, AMFR, ANAPC11, ANKIB1, ANKRD9, APPBP2, AREL1, ARID1A, ARID1B, ARIH1, ARIH2, ARK2C, ARMC5, ASB1, ASB10, ASB11, ASB12, ASB13, ASB14, ASB15, ASB16, ASB17, ASB18, ASB2, ASB3, ASB4, ASB5, ASB6, ASB7, ASB8, ASB9, ATG16L1, BARD1, BCL6B, BFAR, BIRC2, BIRC3, BIRC7, BMI1, BRAP, BRCA1, BRWD1, BTBD1, BTBD10, BTBD2, BTBD3, BTBD6, BTRC, CBL, CBLB, CBLC, CBLL1, CBLL2, CCIN, CCNB1IP1, CCNF, CDC20, CGRRF1, CHFR, CIAO1, CISH, CNOT4, COP1, CRBN, DCAF1, DCAF10, DCAF11, DCAF12, DCAF12L1, DCAF12L2, DCAF13, DCAF15, DCAF16, DCAF17, DCAF4, DCAF4L1, DCAF4L2, DCAF5, DCAF6, DCAF7, DCAF8, DCAF8L1, DCAF8L2, DCST1, DDB2, DET1, DTL, DTX1, DTX2, DTX3, DTX3L, DTX4, DZIP3, ECT2L, EED, ELOA, ELOA2, ENC1, ERCC8, FANCL, FBH1, FBXL12, FBXL13, FBXL14, FBXL15, FBXL16, FBXL17, FBXL18, FBXL19, FBXL2, FBXL20, FBXL22, FBXL3, FBXL4, FBXL5, FBXL6, FBXL7, FBXL8, FBXO10, FBXO11, FBXO15, FBXO16, FBXO17, FBXO2, FBXO21, FBXO22, FBXO24, FBXO25, FBXO27, FBXO28, FBXO3, FBXO30, FBXO31, FBXO32, FBXO33, FBXO34, FBXO36, FBXO38, FBXO39, FBXO4, FBXO40, FBXO41, FBXO42, FBXO43, FBXO44, FBXO45, FBXO46, FBXO47, FBXO48, FBXO5, FBXO6, FBXO7, FBXO8, FBXO9, FBXW10, FBXW10B, FBXW11, FBXW12, FBXW2, FBXW4, FBXW5, FBXW7, FBXW8, FBXW9, FEM1A, FEM1B, FEM1C, FZR1, G2E3, GAN, GID4, GNB2, GRWD1, HACE1, HECTD1, HECTD2, HECTD3, HECW1, HECW2, HERC1, HERC2, HERC3, HERC4, HERC5, HERC6, HLTF, HUWE1, IBTK, IRF2BPL, ITCH, IVNS1ABP, KATNB1, KBTBD11, KBTBD12, KBTBD13, KBTBD2, KBTBD3, KBTBD4, KBTBD6, KBTBD7, KBTBD8, KCNRG, KCTD1, KCTD10, KCTD11, KCTD12, KCTD13, KCTD14, KCTD15, KCTD16, KCTD17, KCTD18, KCTD19, KCTD2, KCTD20, KCTD21, KCTD3, KCTD4, KCTD5, KCTD6, KCTD7, KCTD8, KCTD9, KDM2A, KDM2B, KEAP1, KLHDC10, KLHDC2, KLHDC3, KLHL1, KLHL10, KLHL11, KLHL12, KLHL13, KLHL14, KLHL15, KLHL17, KLHL18, KLHL2, KLHL20, KLHL21, KLHL22, KLHL23, KLHL24, KLHL25, KLHL26, KLHL27, KLHL28, KLHL29, KLHL3, KLHL30, KLHL31, KLHL32, KLHL33, KLHL34, KLHL35, KLHL36, KLHL38, KLHL4, KLHL40, KLHL41, KLHL42, KLHL5, KLHL6, KLHL7, KLHL8, KLHL9, LMO7, LNX1, LNX2, LONRF1, LONRF2, LONRF3, LRR1, LRRC14, LRRC28, LRRC41, LRRC42, LRRC58, LRSAM1, LTN1, LZTR1, MAP3K1, MDM2, MDM4, MED8, MEFV, MEX3A, MEX3B, MEX3C, MEX3D, MGRN1, MIB1, MIB2, MID1, MID2, MKRN1, MKRN2, MKRN3, MNAT1, MSL2, MUL1, MYCBP2, MYLIP, NCCRP1, NEDD4, NEDD4L, NEURL1, NEURL1B, NEURL2, NEURL3, NHLRC1, NLE1, NOSIP, NSMCE1, NUP43, OBI1, PAFAH1B1, PCGF1, PCGF2, PCGF3, PCGF5, PCGF6, PCMTD1, PCMTD2, PDZRN3, PDZRN4, PELI1, PELI2, PELI3, PEX10, PEX12, PEX2, PHF7, PHIP, PHRF1, PJA1, PJA2, PML, POC1B, PPIL2, PRAME, PRKN, PRPF19, PWP1, RAB40A, RAB40AL, RAB40B, RAB40C, RACK1, RAD18, RAG1, RAPSN, RBBP4, RBBP5, RBBP6, RBBP7, RBCK1, RBX1, RC3H1, RC3H2, RCBTB1, RCBTB2, RCHY1, RFFL, RFPL1, RFPL3, RFPL4A, RFPL4B, RFWD3, RHOBTB1, RHOBTB2, RHOBTB3, RING1, RLIM, RNF10, RNF103, RNF11, RNF111, RNF112, RNF113A, RNF113B, RNF114, RNF115, RNF121, RNF122, RNF123, RNF125, RNF126, RNF128, RNF13, RNF130, RNF133, RNF135, RNF138, RNF139, RNF14, RNF141, RNF144A, RNF144B, RNF145, RNF146, RNF148, RNF149, RNF150, RNF151, RNF152, RNF157, RNF166, RNF167, RNF168, RNF169, RNF17, RNF170, RNF175, RNF180, RNF181, RNF182, RNF183, RNF185, RNF186, RNF187, RNF19A, RNF19B, RNF2, RNF20, RNF207, RNF208, RNF212, RNF213, RNF214, RNF215, RNF216, RNF217, RNF220, RNF24, RNF25, RNF26, RNF31, RNF32, RNF34, RNF38, RNF39, RNF4, RNF40, RNF41, RNF43, RNF44, RNF5, RNF6, RNF7, RNF8, RNFT1, RSPRY1, SH3RF1, SH3RF2, SHKBP1, SHPRH, SIAH1, SIAH2, SKIC8, SKP2, SLX4, SMU1, SMURF1, SMURF2, SNRNP40, SOCS1, SOCS2, SOCS3, SOCS4, SOCS5, SOCS6, SPOP, SPOPL, SPSB1, SPSB2, SPSB3, SPSB4, STUB1, SYVN1, TLE1, TLE2, TLE3, TMEM129, TNFAIP1, TOPORS, TOR1AIP2, TRAF2, TRAF3, TRAF4, TRAF5, TRAF6, TRAF7, TRAIP, TRIM10, TRIM11, TRIM13, TRIM14, TRIM15, TRIM16, TRIM17, TRIM2, TRIM21, TRIM22, TRIM23, TRIM24, TRIM25, TRIM26, TRIM27, TRIM28, TRIM29, TRIM3, TRIM31, TRIM32, TRIM33, TRIM34, TRIM35, TRIM36, TRIM37, TRIM38, TRIM39, TRIM4, TRIM40, TRIM41, TRIM42, TRIM43, TRIM44, TRIM45, TRIM46, TRIM47, TRIM48, TRIM49, TRIM49B, TRIM49D1, TRIM5, TRIM50, TRIM51, TRIM52, TRIM54, TRIM55, TRIM56, TRIM58, TRIM59, TRIM6, TRIM60, TRIM61, TRIM62, TRIM63, TRIM64, TRIM65, TRIM67, TRIM68, TRIM69, TRIM7, TRIM71, TRIM72, TRIM73, TRIM74, TRIM77, TRIM8, TRIM9, TRIML1, TRIP12, TRPC4AP, TSPAN17, TTC3, TULP4, UBE3A, UBE3B, UBE3C, UBE3D, UBE4A, UBE4B, UBOX5, UBR1, UBR2, UBR3, UBR4, UBR5, UBR7, UHRF1, UHRF2, UNK, UNKL, VHL, VPS18, VPS41, VPS8, WDR12, WDR26, WDR5, WDR53, WDR59, WDR5B, WDR76, WDR82, WDSUB1, WDTC1, WSB1, WSB2, WWP1, WWP2, XIAP, ZER1, ZFPL1, ZNRF1, ZNRF2, ZNRF3, ZNRF4, ZSWIM2, ZSWIM5, ZSWIM8, ZYG11A, ZYG11B
